Paper: PMC6014201
Gene lists read by software from the paper's tables and supplementary files (Rummagene). Names were converted to human gene symbols, whatever the organism studied; row order is not kept.

Column: JMAU-4-115.nxml--Polymorphic_gene
Caption: well as those involved in the production of sex hormones, have also been studied (**Table 2**)  Examples of genetic polymorphisms and related cancers Quoted from (Lampe and Chang [39])Cytochrome P450NAT2GSTsMTHFRCOMTXRCC1XPD
Genes (5): XRCC1, MTHFR, NAT2, COMT, ERCC2
